Paper: PMC12774775 (part 5 of 6)
Gene lists read by software from the paper's tables and supplementary files (Rummagene). Names were converted to human gene symbols, whatever the organism studied; row order is not kept.

Column: mmc6.xlsx-7_48h_Down_PAR_Only-Unnamed_1
Genes (947): A4GALT, AACS, AAR2, AARSD1, ABCE1, ABCF2-H2BK1, ABCF3, ABHD11, ABHD14B, ABHD17C, ACAD9, ACAP2, ACBD3, ACD, ACKR3, ACOX1, ACOXL, ACSL1, ACTR1A, ACTR2, ACVR1, ACY1, ADAM9, ADAMTS12, ADCK1, ADGRE2, ADGRG6, ADNP, ADNP2, ADPRHL1, ADSS1, ADSS2, AFG2B, AGPAT1, AHSA1, AIMP2, AKAP8L, AKNA, AKNAD1, AKR1C1, AKT1S1, ALDH2, ALDH3A1, ALDOA, ALG12, ALG9, ALOX15B, ALOXE3, ANKH, ANKRD13B, ANKZF1, ANP32B, ANXA11, APCDD1, APEX1, APMAP, APOBEC3C, APOL1, AQP1, ARCN1, ARFGAP2, ARHGEF37, ARL4D, ARMC6, ARRDC4, ASS1, ATF5, ATIC, ATP5F1B, ATP6V1A, ATRIP, B4GAT1, BCAT1, BCAT2, BCHE, BCKDK, BCS1L, BEGAIN, BFSP1, BIN1, BMP5, BMPR1B, BORCS8-MEF2B, BTD, BUB1B, BYSL, C3, CALR, CALU, CAMK2B, CAND1, CANX, CAPG, CARNMT1, CATSPERZ, CAVIN2, CBLB, CBLL1, CCDC12, CCDC3, CCDC51, CCDC85A, CCNYL1, CCT5, CCT7, CD109, CD320, CD55, CD81, CD99L2, CDC20, CDC23, CDC37, CDC42EP4, CDC73, CDCA2, CDCA7, CDCA7L, CDCA8, CDK18, CDK19, CDK4, CDK5R1, CDK5RAP1, CDK5RAP3, CDKL1, CDKN1C, CDS1, CDT1, CDYL, CEBPD, CEP85, CERS3, CERS4, CERS6, CFAP263, CFAP298, CFDP1, CHAMP1, CHDH, CITED2, CKB, CLDN4, CLINT1, CLN3, CMBL, CMKLR2, CNOT10, CNOT4, CNPY4, CNTNAP1, COA7, COBL, COL2A1, COL5A3, CPA4, CPE, CPLX1, CPNE1, CPSF3, CRACDL, CRACR2B, CRKL, CRYAB, CRYBG2, CSE1L, CSTF3, CTNNB1, CTPS1, CTSC, CTSL, CUL1, CUL4A, CUTC, CWF19L2, CXXC5, CYP2W1, CYP51A1, DACT1, DCAF4, DCN, DDIT4, DDRGK1, DDX1, DDX23, DDX56, DERPC, DHFR2, DHRS4L2, DHX15, DHX29, DIS3, DISP3, DIXDC1, DKC1, DLAT, DLG3, DLST, DLX4, DMRT1, DNAAF19, DNAAF3, DNAJA1, DNAJA4, DNAJB11, DNAJB4, DNAJC2, DNAJC3, DNAJC7, DNM1L, DNPEP, DOLK, DOLPP1, DOP1B, DPH1, DPYD, DSE, DUOX1, DUS3L, DYNC1LI1, EDA, EDNRB, EEF1A2, EEF1AKMT4, EEF2KMT, EFEMP1, EFHD1, EFNB2, EFS, EGF, EGLN3, EHBP1, EIF2B3, EIF2B4, EIF3D, EIF3J, EIF4A1, EIF5A, ELAVL1, ELMO2, ELMO3, EML2, EML5, EMP3, ENTREP3, EPB41L4B, EPHX1, ERFE, ERLIN1, ERLIN2, ERO1A, ERVMER34-1, ESPN, ETFB, ETS2, EVL, EXOC4, EXOSC7, F11R, F2R, F8A2, F8A3, FAAP100, FADS3, FAH, FAM120C, FAM131C, FAM135A, FAM169A, FAM81A, FANCE, FARS2, FARSB, FASTKD4, FASTKD5, FBXO45, FER, FGFRL1, FHOD1, FJX1, FKBP10, FKBP4, FLVCR2, FOCAD, FOXD1, FOXJ3, FOXO6, FPGS, FSTL1, FUBP1, FUCA1, FXR1, FZD10, G3BP1, GALK2, GALNT7, GAPDH, GART, GATA6, GBE1, GBP6, GCDH, GCLC, GCOM1, GGNBP2, GID4, GJA1, GJB3, GLB1, GLCCI1, GLIS1, GLS, GM2A, GMPPA, GMPS, GNB5, GNG2, GNL2, GORASP2, GOT1, GPD2, GPNMB, GPR143, GPR37, GPSM2, GRAMD2A, GRAMD2B, GRIK2, GRINA, GSPT2, GTF2H4, GTF2IRD1, GTF3C3, GTF3C5, GTPBP4, GTPBP6, GUF1, GZF1, H2BC12, H2BC21, H3C10, HACD2, HACL2, HAGHL, HAUS7, HBA2, HDHD5, HEY2, HGH1, HIF1A, HLTF, HMBS, HMOX1, HNRNPA1, HNRNPA1L3, HNRNPF, HNRNPH2, HNRNPK, HOMER1, HOMER2, HOXC13, HPS5, HRH1, HROB, HS1BP3, HS2ST1, HS3ST3B1, HS3ST6, HS6ST2, HSPA4L, HSPA8, HSPB1, HSPB8, HSPD1, HSPH1, HYPK, IARS1, IARS2, ID3, IDH3A, IDH3B, IDH3G, IFI30, IFT38, IGFL1, IK, IL17D, IL1R1, IL1RAP, IL20RB, IL36R, IL7R, IMPA2, IMPDH2, ING2, INHBB, INTS13, INTS2, IQGAP2, IREB2, IRX3, ISY1, ITPRID2, IVD, KARS1, KAZALD1, KBTBD6, KCNJ15, KCNK1, KCNK5, KCNMA1, KDELR1, KDELR3, KDM1A, KDSR, KIF20A, KIF20B, KIFBP, KIFC1, KLF9, KPNA1, KPNA2, KPTN, KRI1, KRT4, KRT6B, KSR1, KYNU, LAMC3, LAP3, LARGE2, LARS1, LDHA, LDHB, LDLRAP1, LHX6, LIFR, LINGO1, LMF1, LPAR3, LRATD1, LRIG3, LRPPRC, LRRC3, LRRC42, LRRC59, LRRC8D, LRRC8E, LTBR, LTN1, LUZP2, LYAR, LYNX1, MAFB, MAL2, MAN1A2, MANBA, MANEA, MANF, MAOA, MAP2K3, MAP6D1, MAPK6, MAPKAPK3, MARCKS, MARS1, MATR3, MBOAT7, MBTPS2, MCCC2, MCM10, MCM6, MCTP2, MDFIC, MDH2, MEF2A, MEF2C, MEST, METTL16, MIPEP, MIS18A, MKNK2, MKRN1, MLLT3, MLST8, MPHOSPH10, MPI, MPP1, MPV17L2, MRGBP, MRPL19, MRPL2, MRPL24, MRPL4, MRPS2, MRPS5, MSC, MSH3, MSTO1, MT2A, MTAP, MTARC1, MUC1, MYBPC2, MYO19, N4BP2, NAA15, NAB1, NAF1, NAGLU, NALF2, NANS, NAPA, NARS1, NCAPG, NCBP1, NCEH1, NCKAP1, NCKAP5, NDUFS2, NDUFV1, NEK9, NEURL1, NFE2L3, NHEJ1, NHERF2, NIPAL4, NLE1, NLRX1, NOAZFP, NOB1, NOP16, NOTCH3, NPBWR1, NPIPA7, NR3C1, NRARP, NRG1, NRXN2, NSDHL, NSF, NSMAF, NSRP1, NSUN5, NSUN6, NTHL1, NTNG1, NUDCD3, NUDT19, NUP133, NUP160, OAF, ODC1, ODF2, OGFOD1, OLFML3, OR2C3, OSBPL11, OSR2, OTUD5, OVOL1, OXA1L, OXTR, P2RY11, P3H1, P3H4, PA2G4, PABPC4L, PAICS, PAM, PAQR8, PARVB, PAX7, PAX9, PBDC1, PCBP1, PCCB, PCDH10, PCIF1, PCOLCE2, PDIA5, PDIA6, PDLIM4, PDSS1, PDZK1, PERP, PGM2, PGRMC2, PHF23, PHGDH, PI4K2A, PICALM, PIP4K2A, PLCB2, PLEKHA2, PLEKHG5, PLEKHH3, PLPPR2, PMPCA, PMVK, POGLUT1, POGLUT2, POGLUT3, POLA2, POLD2, POLR1E, POLR3H, POR, PORCN, POU3F1, POU3F3, PPAT, PPIF, PPIG, PPM1B, PPP1R14C, PPP1R3C, PPP1R7, PPP2R3A, PPP2R5E, PPP4R3A, PPTC7, PREPL, PRKCH, PRMT5, PROCR, PROM2, PRPF4, PRR5L, PRSS23, PSAPL1, PSIP1, PSMC3, PSMC4, PSMD11, PSMD12, PSMD4, PSME3, PSMF1, PSPC1, PTCD1, PTGER2, PTH2R, PTX3, PUF60, PUM3, PUS1, PUS7, PYCR1, PYCR2, QSOX2, RAB14, RAB31, RAB38, RAB3GAP1, RAB7A, RAB8A, RABGGTA, RAD18, RAET1E, RAET1L, RALGAPA2, RARG, RARS1, RASIP1, RASL11B, RASSF8, RASSF9, RBFOX2, RBM12, RBM38, RBM47, RCC1, RCC1L, RDH16, REEP4, REPS1, RESF1, RET, RETSAT, RFT1, RGS14, RHOV, RHPN2, RING1, RIOK1, RIOK2, RIOX2, RNF128, RNF220, RNF4, ROR2, RPAP3, RPP25, RPS6KB1, RPUSD1, RPUSD2, RRP1, RSAD1, RSL1D1, RTCB, RTKN, RTN3, RUMY1, RUMY3, RUNX2, RUVBL1, RUVBL2, S100A16, S1PR1, SAAL1, SACK1D, SACM1L, SAMHD1, SAV1, SCAF11, SCLY, SEC23B, SEL1L, SEMA3C, SEMA4F, SENP1, SEPHS2, SEPTIN11, SEPTIN6, SERPINB13, SERPINB3, SERPINB4, SERPINB5, SET, SETDB1, SF3A2, SF3A3, SGF29, SGMS2, SH2B2, SH2D2A, SH2D3C, SIGMAR1, SIRT1, SIX2, SKA1, SLAIN2, SLC16A9, SLC1A6, SLC25A11, SLC25A42, SLC26A2, SLC30A1, SLC33A2, SLC35D1, SLC35E1, SLC37A2, SLC38A2, SLC38A5, SLC39A10, SLC39A11, SLC39A14, SLC39A6, SLC43A3, SLC5A3, SLC5A6, SLC61A1, SLC6A11, SLC6A15, SLC6A9, SLFN11, SLITRK6, SLX1B, SMAD4, SMC4, SMC6, SMG8, SMYD5, SNAI1, SNRPA, SNTB2, SNW1, SOCS5, SORCS3, SORD, SOST, SOX1, SOX2, SOX7, SPART, SPATA20, SPINT1, SPON2, SPOUT1, SPSB1, SPTY2D1, SRGAP2C, SRM, SRRT, SRSF1, SSTR5, ST6GALNAC4, ST6GALNAC6, STAT5A, STC1, STIM2, STK11IP, STT3B, SUGCT, SUN1, SURF4, SUSD2, SVEP1, SYBU, SYNC, SYT15, TACC1, TAF4, TAPBP, TARBP1, TARDBP, TAS1R3, TCAF2, TCFL5, TCHP, TEAD4, TEX10, TEX2, TFAP2A, TFRC, TGFBR1, TGM1, THADA, THNSL1, THOC3, THOC6, THSD1, TIGD6, TIMP1, TLCD1, TLL1, TLN1, TM9SF2, TMED8, TMEM127, TMEM161A, TMEM187, TMEM201, TMEM209, TMEM39B, TMEM43, TMEM65, TMPRSS13, TMPRSS4, TNFRSF10D, TNFRSF11B, TNFSF9, TNK1, TNKS2, TNNT3, TNPO1, TOMM40, TOMM70, TOX, TPBG, TPI1, TRAF3IP2, TRAFD1, TREM2, TRIM32, TRIM35, TRIM65, TRMT6, TSR1, TTC17, TTC27, TTC4, TTI1, TTYH2, TUB, TUBA1C, TUBA4A, TUBB2A, TUBGCP2, TUBGCP4, TXLNG, TXNDC5, TXNRD1, UBA5, UBE3C, UBFD1, UBQLN1, UQCRC1, USP14, USP48, UTP14A, UTP18, VARS2, VAV3, VDAC1, VILL, VPS4B, VSNL1, VWA1, VWA5A, WDR12, WDR33, WDR36, WDR4, WDR43, WDR5, WDR74, WDR75, WNT9A, XK, XPO1, XPOT, XRCC5, XXYLT1, XYLB, XYLT2, YWHAG, YY1, ZBTB11, ZBTB16, ZBTB33, ZBTB45, ZBTB7C, ZCWPW1, ZDHHC9, ZER1, ZFP36, ZFP36L2, ZFP91, ZFR, ZFYVE28, ZKSCAN2, ZMYND19, ZNF197, ZNF213, ZNF296, ZNF34, ZNF436, ZNF48, ZNF608, ZNF622, ZNF638, ZNF703, ZNF746, ZNF750, ZNF860

Column: mmc6.xlsx-8_48h_Down_PAR_KO-Unnamed_1
Genes (2116): AAAS, AAK1, AAMP, AARS1, AARS2, AATF, ABCA1, ABCA2, ABCB10, ABCC1, ABCD1, ABCF1, ABCF2, ABHD2, ABL1, ABLIM1, ACACA, ACLY, ACO1, ACO2, ACOT7, ACSS1, ACSS2, ACTB, ACTN1, ACTN4, ADAM10, ADAMTS1, ADAMTS15, ADAMTS17, ADAMTSL1, ADAP1, ADAR, ADCY1, ADCY3, ADCY9, ADD1, ADD2, ADGRA3, ADGRE5, ADGRG1, ADGRL3, ADRM1, AEBP2, AFAP1L1, AFF1, AFF4, AFG2A, AFG3L2, AGAP1, AGL, AGO1, AGRN, AHCTF1, AHCYL1, AHCYL2, AHDC1, AHNAK, AHNAK2, AHR, AHRR, AIFM1, AKAP11, AKAP13, AKAP8, AKR1C2, ALAS1, ALDH16A1, ALDH18A1, ALDH1A3, ALDH1L1, ALDH3A2, ALDH4A1, ALDH5A1, ALDOC, ALG3, ALKBH5, ALMS1, ALPG, ALPP, AMBRA1, AMER1, AMMECR1, AMOTL1, AMPD2, ANAPC1, ANGEL1, ANK1, ANK3, ANKFY1, ANKHD1, ANKHD1-EIF4EBP3, ANKRD11, ANKRD17, ANKRD27, ANKRD33B, ANKRD50, ANKRD52, ANKS1A, ANKS6, ANO1, ANO10, ANO6, ANP32A, ANP32E, ANPEP, ANXA6, AOX1, AP1B1, AP1G1, AP2A1, AP2B1, AP3B1, AP3D1, APBB2, APC, APCDD1L, APEH, APLP2, APP, AQR, ARAP1, ARF3, ARF6, ARFGEF2, ARHGAP1, ARHGAP10, ARHGAP17, ARHGAP19, ARHGAP23, ARHGAP32, ARHGAP35, ARHGAP39, ARHGAP5, ARHGDIA, ARHGEF1, ARHGEF12, ARHGEF18, ARHGEF2, ARHGEF3, ARHGEF4, ARID1A, ARID1B, ARID2, ARID4B, ARID5B, ARIH1, ARL4C, ARMC5, ARMH3, ASAP2, ASAP3, ASCC3, ASH1L, ASMTL, ASPM, ASPNAT, ASXL2, ATAD3A, ATF7IP, ATG13, ATG2A, ATG2B, ATG9A, ATN1, ATP10D, ATP11A, ATP11C, ATP1A1, ATP2A2, ATP2B1, ATP2B4, ATP5MF-PTCD1, ATP6AP1, ATP7A, ATR, ATRN, ATRX, ATXN2L, AVPI1, B3GNT3, B4GALNT3, B4GALT1, BABAM2, BAG3, BAG6, BAHD1, BAIAP2, BAIAP2L2, BAP1, BAZ1A, BAZ1B, BAZ2A, BBX, BCAM, BCKDHA, BCL11B, BCL6, BCL9, BCL9L, BCLAF1, BCOR, BCORL1, BCR, BDH1, BDKRB2, BEND3, BGN, BIRC6, BLM, BLMH, BLTP2, BLTP3A, BMP2K, BMP4, BMP7, BMP8B, BMS1, BOD1L1, BOP1, BPTF, BRCA1, BRCA2, BRD3, BRD4, BRF2, BTBD2, BTBD9, BTRC, C1R, CA12, CABIN1, CABLES1, CABLES2, CAD, CADM4, CALHM2, CAMK2D, CAMKK2, CAMSAP1, CAMSAP2, CAPN1, CAPRIN1, CARD10, CARM1, CARMIL1, CARMIL2, CASC3, CASK, CASKIN2, CASP14, CASZ1, CAVIN1, CBL, CBX1, CBX5, CBX6, CCAR2, CCBE1, CCDC137, CCDC22, CCDC47, CCDC6, CCDC85C, CCDC86, CCDC9, CCN3, CCNA1, CCNF, CCNK, CD276, CD2AP, CD36, CD44, CD68, CD82, CDA, CDC25A, CDC25B, CDC42BPA, CDC42BPB, CDC5L, CDCP1, CDH1, CDH11, CDH2, CDH3, CDK12, CDK13, CDK5RAP2, CDK6, CDK7, CDK9, CDKL5, CDR2L, CDV3, CDYL2, CEBPA, CELSR1, CELSR2, CEMIP, CEMIP2, CEP128, CEP170, CERT1, CES2, CHD1, CHD1L, CHD3, CHD4, CHD6, CHD7, CHD8, CHERP, CHKA, CHP1, CHPF, CHST11, CHST3, CHSY1, CIT, CKAP4, CKAP5, CKMT1A, CKMT1B, CLASP1, CLCA2, CLCN3, CLCN5, CLEC16A, CLIP2, CLPB, CLPTM1, CLSTN1, CLTC, CLUH, CMIP, CNDP2, CNKSR3, CNNM1, CNNM2, CNNM3, CNNM4, CNOT1, CNOT12, CNOT3, CNOT6, CNTN1, COASY, COBLL1, COG4, COG8, COL12A1, COL13A1, COL16A1, COL17A1, COL1A1, COL1A2, COL4A1, COL4A2, COL4A5, COL4A6, COL5A1, COL5A2, COL6A1, COL6A2, COL6A3, COL8A2, COL9A3, COLGALT1, COPA, COPB2, COPG1, COPG2, COQ8A, CPD, CPM, CPOX, CPS1, CPSF1, CPSF6, CPT1A, CPT2, CR2, CRACR2A, CREB3L2, CREBBP, CRELD2, CRIM1, CRTC1, CRYBG1, CRYBG3, CS, CSMD2, CSNK2A1, CSNK2A2, CSPG4, CSTF2, CSTF2T, CTCF, CTDP1, CTDSPL, CTNNA1, CTNNBL1, CTNND1, CTR9, CTSD, CTSV, CUL3, CUX1, CXCL14, CYB5R3, CYFIP1, CYP1A1, CYP1B1, CYP27B1, DAG1, DAPK1, DARS2, DCAF1, DCAF7, DCPS, DCTN1, DDB1, DDI2, DDN, DDX10, DDX19A, DDX21, DDX27, DDX3X, DDX41, DDX42, DDX46, DDX54, DDX6, DDX60, DENND4A, DGAT2, DGKA, DGKD, DHCR24, DHCR7, DHRS2, DHTKD1, DHX16, DHX30, DHX33, DHX36, DHX37, DHX38, DHX57, DHX8, DHX9, DIAPH1, DIAPH2, DICER1, DIDO1, DIP2B, DIS3L, DIS3L2, DKK3, DLGAP4, DLX2, DLX3, DMXL1, DNAAF10, DNAAF5, DNAJC11, DNAJC13, DNAJC14, DNAJC5, DNER, DNM2, DNMBP, DNMT1, DOCK1, DOCK11, DOCK4, DOCK6, DOCK7, DOCK9, DOHH, DPAGT1, DPF1, DPF2, DPP3, DPYSL2, DPYSL3, DROSHA, DSC3, DSG3, DSP, DSTYK, DTL, DTX2, DTX3L, DTX4, DUS2, DUSP4, DUSP7, DUSP9, DVL1, DVL2, DYNC1H1, DYNC2H1, DYNLL2, DYRK3, DYSF, E2F7, EARS2, EBF3, ECE1, ECM1, ECPAS, EDC3, EDC4, EDEM3, EDN2, EDNRA, EEF2, EFL1, EFNA3, EFNB1, EFTUD2, EGFR, EGR1, EHD1, EHD2, EHD3, EHD4, EHHADH, EHMT1, EIF2AK4, EIF3A, EIF3B, EIF3C, EIF4B, EIF4G1, EIF4G3, EIF4H, EIF5B, ELAC2, ELF4, ELFN2, ELL, ELMO1, ELP1, ELP3, EMC1, EMILIN3, EML3, EML4, EMP1, EN2, ENAH, ENO1, ENTPD2, EP400, EPAS1, EPB41, EPB41L2, EPG5, EPHA1, EPHA3, EPHA4, EPHB2, EPHB3, EPN3, EPOP, EPOR, EPPK1, EPRS1, EPS15L1, ERAP1, ERBB2, ERC1, ERCC6, ERF, ERMP1, ESF1, ESRP2, ESYT1, ETV3, EVI5L, EVPL, EWSR1, EXOC2, EXOC6B, EXOC7, EXTL3, EYA3, EZR, FADS2, FAM117B, FAM120A, FAM168A, FAM168B, FAM222B, FAM234A, FAM234B, FAM43B, FAM53B, FARP2, FARSA, FASN, FAT2, FAT4, FBH1, FBL, FBLN1, FBN1, FBN2, FBXL18, FBXL19, FBXO11, FBXO21, FBXW4, FDXR, FEN1, FERMT1, FGFBP1, FGFR3, FGFR4, FHIP1A, FHL1, FIBCD1, FIP1L1, FKBP5, FKBP8, FKBP9, FLII, FLNA, FLNB, FLNC, FLOT2, FMN1, FMR1, FN1, FNBP1, FNDC1, FNDC10, FNDC3B, FNTB, FOS, FOSL2, FOXA2, FOXE1, FOXJ2, FOXK1, FOXN1, FOXN3, FOXO1, FOXO3, FOXP4, FOXQ1, FOXRED2, FRAS1, FRY, FRYL, FSCN1, FST, FTSJ3, FUBP3, FUS, FXR2, FYCO1, FZD1, FZD2, FZD7, FZD8, G6PC3, G6PD, GAA, GABRP, GAL3ST4, GALNS, GALNT14, GALNT18, GALNT2, GALNT5, GALNT6, GANAB, GAPVD1, GAR1, GAREM1, GARS1, GAS1, GAS2L1, GAS6, GAS7, GATAD2A, GATAD2B, GBA1, GBF1, GCC1, GCN1, GEMIN4, GEMIN5, GFM1, GFPT1, GFPT2, GGCX, GHDC, GHR, GIGYF2, GIT1, GJA3, GJB2, GJB5, GJB6, GLE1, GLG1, GLI2, GLI3, GLUD1, GLYR1, GNA11, GNAI1, GNAQ, GNB1, GNL3L, GNS, GOLGA2, GOLGA3, GOLIM4, GOT2, GPAT2, GPAT3, GPATCH3, GPATCH8, GPC1, GPD1L, GPER1, GPHN, GPI, GPKOW, GPR153, GPR39, GPR50, GPRASP2, GPRIN1, GRAMD4, GRK2, GRK5, GRN, GRWD1, GSE1, GSK3B, GSN, GSPT1, GTF2F1, GTF2I, GTF3C1, GTF3C2, GTF3C4, GTPBP1, GUCY1A1, GYS1, H6PD, HADHA, HCFC1, HDAC4, HDGF, HDGFL2, HDLBP, HEATR1, HECTD1, HECTD3, HEG1, HELZ2, HERC1, HERC2, HERC3, HERC5, HEXIM1, HHLA1, HHLA2, HIC2, HIP1, HIPK1, HIPK2, HIRA, HIRIP3, HIVEP2, HIVEP3, HK1, HK2, HKDC1, HMCES, HMGA2, HMGCR, HNRNPA0, HNRNPA2B1, HNRNPA3, HNRNPAB, HNRNPD, HNRNPH3, HNRNPM, HNRNPR, HNRNPU, HNRNPUL1, HNRNPUL2, HOMEZ, HOOK1, HPDL, HPS6, HPSE, HR, HRAS, HS3ST3A1, HSD17B4, HSP90AA1, HSP90AB1, HSP90B1, HSPA2, HSPA4, HSPA5, HSPA6, HSPA9, HSPBP1, HSPG2, HTATSF1, HTR7, HTRA1, HTT, HUWE1, HYOU1, ICE1, ID4, IDE, IFI16, IFITM2, IFITM3, IFT54, IGF1R, IGF2, IGF2BP2, IGF2BP3, IGF2R, IGFBP2, IGSF3, IGSF8, IGSF9, IL17RA, IL17RE, IL1RN, IL27RA, IL6R, ILF3, ILRUN, IMMT, IMPDH1, INCENP, INF2, INTS1, INTS5, INTS9, IP6K1, IPO11, IPO13, IPO4, IPO8, IPO9, IQANK1, IQGAP1, IQSEC1, IRF2BP1, IRF2BPL, IRF6, IRS1, IRS2, ISYNA1, ITGA2, ITGA3, ITGA5, ITGA6, ITGB4, ITGB5, ITGB8, ITM2C, ITPK1, ITPKB, ITPR1, ITPR2, JADE1, JADE2, JADE3, JAG2, JAK1, JARID2, JCAD, JMJD7, JMY, JPH1, JUP, KAT14, KAT5, KAT6A, KAT6B, KAT7, KATNB1, KBTBD7, KCNAB2, KCNIP3, KCNJ12, KCNQ5, KCTD12, KCTD15, KCTD5, KDM1B, KDM2A, KDM3B, KDM4A, KDM5A, KDM5B, KDM5C, KEAP1, KHDRBS1, KHSRP, KIAA0586, KIAA0930, KIAA1217, KIAA1549, KIAA1549L, KIAA1671, KIDINS220, KIF11, KIF13A, KIF13B, KIF14, KIF16B, KIF1B, KIF21A, KIF26A, KIF2C, KIF3C, KIF4A, KIFAP3, KIRREL1, KLF13, KLF16, KLF5, KLHDC10, KLHDC8B, KLHL13, KLHL21, KLHL26, KLHL4, KMT2A, KNL1, KPNA6, KPNB1, KREMEN1, KREMEN2, KRT13, KRT14, KRT16, KRT17, KRT19, KRT5, KRT6A, KRT6C, KRT75, KRT9, L1CAM, L3MBTL2, L3MBTL3, LAD1, LAMA1, LAMA3, LAMB1, LAMB3, LAMC1, LAMC2, LAMP1, LAMP3, LARP1, LARP4B, LARS2, LAS1L, LASP1, LATS1, LDLR, LDLRAD3, LEMD3, LEO1, LETM1, LGALS3BP, LGR4, LIG3, LMAN1, LMNA, LMNB1, LMNB2, LMTK2, LMX1B, LONP1, LONP2, LOX, LOXL1, LPAR5, LPIN1, LPP, LRBA, LRFN4, LRIG1, LRP1, LRP11, LRP4, LRP5, LRP6, LRRC41, LRRC47, LRRC58, LRRFIP1, LRRK1, LRWD1, LSM14B, LSP1, LSS, LTA4H, LTBP1, LTBP2, LUC7L2, LUZP1, LY6D, LY6E, LYPD3, MAB21L1, MAD1L1, MADD, MAF, MAGED1, MAGEE1, MALL, MAN2A1, MAOB, MAP1A, MAP1B, MAP1S, MAP2, MAP3K20, MAP3K21, MAP3K4, MAP3K5, MAP3K6, MAP4, MAP4K5, MAPK3, MARCHF4, MARCHF8, MAVS, MBD3, MBNL3, MBTPS1, MCC, MCM2, MCM3, MCM3AP, MCM4, MCM5, MCM7, MDC1, MEAK7, MED1, MED12, MED13, MED13L, MED14, MED16, MED24, MEF2D, MEGF8, MEPCE, METRNL, METTL13, MFAP1, MFN2, MGA, MGAT1, MGAT5, MIA3, MIB1, MIEF1, MINDY2, MINK1, MISP, MKI67, MLEC, MLKL, MLLT1, MMP14, MMP15, MMP2, MMP9, MMS19, MN1, MOB3A, MOGS, MORC2, MPRIP, MRAP2, MRC2, MRFAP1, MRTFA, MRTFB, MSH6, MSLN, MSN, MST1R, MT1X, MTA2, MTCL2, MTHFD1, MTHFR, MTOR, MTR, MTREX, MTSS1, MTSS2, MVD, MVP, MXRA5, MYBBP1A, MYC, MYCBP2, MYH10, MYH14, MYH15, MYH9, MYLIP, MYO10, MYO18A, MYO1B, MYO1C, MYO1D, MYO1E, MYO6, MYO9A, MYO9B, MYOF, MYOM2, MYORG, NAA30, NAB2, NACC1, NAGA, NAP1L2, NASP, NAT10, NAV1, NBAS, NBEAL2, NBR1, NCAPD2, NCAPD3, NCAPG2, NCAPH, NCDN, NCLN, NCOA1, NCOA2, NCOA3, NCOA6, NCOR1, NCOR2, NCSTN, NDRG1, NECTIN1, NEFL, NEK1, NELFB, NELFCD, NEO1, NF1, NFATC1, NFATC3, NFE2L1, NFIA, NFIB, NFIC, NFIX, NFKB1, NFS1, NFX1, NGEF, NHERF1, NHSL1, NIBAN2, NID1, NID2, NIPBL, NLN, NMT1, NNT, NOC2L, NOC4L, NOL6, NOLC1, NOM1, NOMO1, NOMO2, NONO, NOP14, NOP2, NOS1, NOTCH1, NOTCH2, NPC1, NPEPPS, NPNT, NPRL3, NPTX1, NPTXR, NR1D1, NRDC, NRM, NRP1, NRP2, NSD1, NSUN2, NTN1, NUCB1, NUCKS1, NUCLEOLIN, NUDC, NUFIP1, NUMBL, NUP153, NUP155, NUP188, NUP205, NUP214, NUP93, NUP98, NXN, OAS2, OAS3, OCRL, OGA, OGDH, OGFOD3, OLFML2A, OPA1, OPA3, ORC1, OS9, OSBP, OSBP2, OSBPL10, OSGIN1, OSMR, OTUD7B, OXSR1, P2RX5, P2RY2, P3H3, P4HA2, P4HB, PABPC1, PABPC4, PACS1, PACSIN2, PACSIN3, PADI3, PAFAH1B1, PAG1, PAGR1, PAK1, PAK2, PAK4, PAK6, PALS2, PANK1, PAPPA, PAQR5, PARN, PARP1, PARP14, PARP4, PATL1, PATZ1, PBXIP1, PC, PCDH1, PCDH18, PCDH7, PCDHB14, PCDHGB1, PCDHGC3, PCDHGC5, PCM1, PCSK6, PCSK9, PCYOX1, PCYOX1L, PDCD11, PDCD4, PDCD6IP, PDE3B, PDE4A, PDE4DIP, PDE9A, PDHA1, PDIA3, PDIA4, PDK2, PDLIM2, PDPK1, PDPR, PDS5A, PDS5B, PDXDC1, PEG10, PELP1, PER1, PER2, PES1, PEX5, PFAS, PFKFB2, PFKL, PFKM, PFKP, PGD, PHF14, PHF3, PHF8, PHIP, PHKA1, PHLDB3, PHLPP1, PHRF1, PIAS3, PIAS4, PID1, PIGO, PIK3C2B, PIK3CB, PIK3R1, PIK3R2, PIK3R3, PIK3R4, PIKFYVE, PIP4K2B, PITRM1, PJA1, PKM, PKP1, PKP3, PLA2G15, PLAA, PLBD2, PLCB3, PLCD1, PLCD3, PLD3, PLEC, PLEKHA4, PLEKHA6, PLEKHO2, PLIN3, PLK1, PLOD1, PLOD3, PLSCR3, PLTP, PLXNA1, PLXNA2, PLXNB2, PLXND1, PML, PNLIPRP3, PNPLA6, PNPO, PODXL, PODXL2, POFUT1, POLA1, POLD1, POLDIP3, POLG, POLR1A, POLR1B, POLR3A, POLR3B, POLR3GL, POLRMT, POM121, POM121C, POMK, POP1, POU2F1, PPAN-P2RY11, PPARA, PPARD, PPARGC1B, PPFIBP1, PPM1G, PPME1, PPP1R10, PPP1R18, PPP1R9B, PPP2CB, PPP2R1A, PPP2R2C, PPP2R5D, PPP3CA, PPP6R1, PPP6R3, PPRC1, PRAG1, PRC1, PRDM10, PRDM4, PREX1, PRICKLE3, PRKACA, PRKAR1A, PRKAR1B, PRKAR2A, PRKCA, PRKCD, PRKCQ, PRKCSH, PRKD2, PRKDC, PRMT7, PRMT8, PROSER1, PRPF19, PRPF31, PRPF40A, PRPF6, PRPF8, PRR12, PRR14L, PRRC1, PRRC2A, PRRC2B, PRRC2C, PRXL2B, PSD3, PSMC5, PSMD1, PSMD2, PSMD3, PSME4, PTAFR, PTBP1, PTCH1, PTEN, PTGFRN, PTGS1, PTK7, PTPA, PTPN1, PTPN13, PTPN14, PTPN23, PTPRF, PTPRG, PTPRK, PTPRS, PTPRU, PUM1, PUM2, PWP2, PWWP2B, PXDN, PYGB, PYGL, QARS1, QSER1, QSOX1, R3HDM1, RAB21, RAB27B, RAB3D, RAB3IL1, RAB7B, RABEP1, RABGAP1, RAC3, RAD50, RAI1, RALBP1, RALGAPA1, RANBP10, RANBP2, RANGAP1, RAP1GAP, RAP1GAP2, RAPGEF1, RAPGEFL1, RAPH1, RASA3, RASSF5, RAVER1, RB1, RBL1, RBM10, RBM14, RBM27, RBM28, RBM42, RCC2, RCN3, RCOR1, RCOR2, REEP6, RELCH, RERE, REST, REV3L, REXO4, RFC1, RFLNB, RFX1, RFX2, RGL2, RGP1, RGS4, RHBDD1, RHOBTB2, RIF1, RIMBP3B, RIN1, RIOX1, RIPOR1, RMND5A, RNASEL, RNF111, RNF123, RNF144A, RNF168, RNF20, RNF213, RNF216, RNF40, RNH1, ROCK1, ROCK2, RPA1, RPAP1, RPN2, RPRD2, RPS6KA1, RPS6KA3, RPS6KA4, RPTOR, RRBP1, RREB1, RRM1, RRP12, RRP1B, RRP9, RRS1, RSF1, RTF1, RTL10, RTN4RL1, RUFY1, RUNX3, RXRA, RYR1, S100A14, S1PR5, SACK1A, SACK1B, SACK1G, SAE1, SAFB, SAFB2, SALL1, SAMD1, SAMD4B, SAMD5, SAP130, SAPCD2, SARS2, SART1, SART3, SASH1, SBNO1, SCAF1, SCAF4, SCAF8, SCAMP3, SCAP, SCARB1, SCD, SCD5, SCFD2, SCG2, SCGB3A2, SCRN1, SDC1, SDC3, SDHA, SDK1, SEC16A, SEC23IP, SEC24A, SEC24B, SEC24C, SEC31A, SEC61A1, SEC63, SECTM1, SELENON, SEMA3A, SEMA3F, SEMA4A, SEMA4B, SEMA5A, SENP6, SEPTIN9, SERBP1, SERINC5, SERPINE1, SERPINE2, SERPINH1, SETBP1, SETD1A, SETD2, SETD7, SETX, SEZ6L2, SF1, SF3A1, SF3B2, SF3B3, SF3B4, SFMBT2, SFN, SFPQ, SFRP1, SGSH, SH2D5, SH3BP4, SH3BP5, SH3D19, SH3GL1, SH3KBP1, SH3PXD2B, SH3RF3, SHANK3, SHC1, SHCBP1, SHISA2, SHISAL1, SHMT2, SHROOM2, SHROOM3, SIAE, SIK2, SIK3, SIL1, SIN3A, SIPA1L1, SIPA1L2, SIPA1L3, SIX5, SKI, SLC12A2, SLC12A6, SLC15A3, SLC16A1, SLC16A2, SLC19A1, SLC1A4, SLC1A5, SLC20A2, SLC23A2, SLC25A10, SLC25A13, SLC25A22, SLC27A4, SLC29A1, SLC2A1, SLC2A3, SLC35A4, SLC35E4, SLC36A1, SLC37A4, SLC38A1, SLC38A10, SLC38A12, SLC38A4, SLC3A2, SLC41A1, SLC43A2, SLC44A2, SLC45A4, SLC52A2, SLC52A3, SLC66A2, SLC6A6, SLC6A8, SLC7A1, SLC7A11, SLC7A2, SLC7A5, SLC7A7, SLC7A8, SLC9A1, SLC9A6, SLCO2A1, SLCO3A1, SLCO4A1, SLFN5, SLK, SLX4, SMAP2, SMARCA1, SMARCA2, SMARCA4, SMARCA5, SMARCC1, SMARCD1, SMARCD2, SMC1A, SMC2, SMC3, SMCHD1, SMG6, SMTN, SNAPC2, SND1, SNRNP200, SNRNP70, SNX29, SOCS7, SON, SORCS2, SORL1, SOS1, SOWAHC, SOX15, SOX6, SOX9, SP2, SP6, SPAG5, SPECC1L, SPEN, SPIRE1, SPNS1, SPOCK1, SPRR1B, SPRYD3, SPTAN1, SPTLC2, SPTLC3, SQLE, SRCAP, SREBF1, SREBF2, SRGAP1, SRP68, SRPRA, SRRM1, SSBP3, SSRP1, SSX2IP, ST3GAL1, ST6GAL1, STAG1, STAG2, STAT1, STAT3, STAT6, STAU1, STC2, STEAP3, STIM1, STIP1, STK10, STMN3, STON1, STRBP, STRN, STT3A, STX4, STXBP1, SUFU, SULF2, SUN2, SUPT16H, SUPT5H, SUPT6H, SURF6, SUV39H1, SWAP70, SYMPK, SYN3, SYNCRIP, SYNE2, SYNE3, SYNJ1, SYNM, SYT12, SYT7, TAB1, TACC2, TACC3, TAF1, TAF15, TAF4B, TANC1, TANC2, TANGO6, TAOK1, TAOK3, TAP2, TARS2, TARS3, TASOR2, TATDN2, TBC1D16, TBC1D2, TBC1D4, TBC1D5, TBC1D9, TBC1D9B, TBCD, TBKBP1, TBL1X, TBL3, TBX21, TBX3, TCAF1, TCEAL4, TCF4, TCOF1, TEAD1, TECPR2, TECR, TENM2, TENM3, TENM4, TENT4B, TENT5B, TENT5C, TERF2, TET3, TFAP2C, TFAP4, TFCP2, TFCP2L1, TFEB, TFIP11, TGFBI, TGFBR3, TGFBRAP1, TGOLN2, TGS1, TH, THAP4, THBD, THBS1, THOP1, THRA, THRAP3, THSD4, TIAM1, TIMELESS, TJP1, TJP2, TKFC, TKT, TLE3, TLN2, TM9SF1, TM9SF3, TM9SF4, TMEM109, TMEM131, TMEM131L, TMEM140, TMEM164, TMEM171, TMEM181, TMEM214, TMEM63B, TMEM63C, TMOD3, TMPRSS11E, TMTC1, TNC, TNFRSF1B, TNFRSF8, TNIK, TNKS, TNPO2, TNPO3, TNRC18, TNRC6B, TNRC6C, TNS1, TNS2, TNS3, TNS4, TOB2, TOM1, TOM1L2, TOP1, TOP1MT, TOP2A, TOP2B, TP53BP1, TP63, TP73, TPP1, TPP2, TPPP, TPR, TPX2, TRAF3, TRAF7, TRAM2, TRAP1, TRERF1, TRIM14, TRIM24, TRIM25, TRIM28, TRIM29, TRIM33, TRIM62, TRIM9, TRIP11, TRIP12, TRNP1, TRPC4AP, TRPM4, TRPS1, TRRAP, TSHZ1, TSKU, TSLIG3A, TSLIG3B, TSPAN9, TSPYL1, TTC7A, TTLL11, TTLL12, TTLL4, TTLL5, TUBB, TUBB3, TUBB4B, TUBG1, TUBGCP3, TUFM, TULP3, TULP4, TUT1, TUT7, TWNK, TXNIP, TYSND1, TYW1, U2AF2, UAP1L1, UBA1, UBAP2, UBAP2L, UBC, UBE2H, UBE2O, UBE2Q1, UBE4B, UBN1, UBOX5, UBQLN2, UBR1, UBR2, UBR3, UBR4, UBR5, UBTF, UGGT1, UHRF1, ULBP3, UNC13B, UNC13D, UNC45A, UNC5B, UNC93B1, UPF1, UPF2, UPK3BL1, URB1, URB2, URGCP, USF3, USP10, USP11, USP13, USP19, USP22, USP24, USP32, USP47, USP5, USP7, USP9X, UTP20, UTP3, UTRN, VAC14, VANGL1, VARS1, VCL, VCP, VCPIP1, VDR, VEGFC, VGF, VIM, VPS11, VPS13B, VPS18, VPS33B, VPS52, WAPL, WASF1, WASF2, WASL, WBP11, WBP2, WDHD1, WDR3, WDR46, WDR47, WDR6, WDR7, WDR82, WFS1, WIPF2, WIZ, WLS, WNK1, WNK2, WNT10B, WNT3A, WWC1, WWP2, XAB2, XDH, XPC, XPO5, XPO6, XPO7, XPR1, XYLT1, YAP1, YEATS2, YJU2, YLPM1, YY1AP1, ZBED2, ZBED4, ZBTB10, ZBTB7A, ZBTB7B, ZC3H18, ZC3H3, ZC3H4, ZC3H7B, ZC3HAV1, ZCCHC14, ZCCHC2, ZFAND3, ZFAT, ZFHX4, ZFYVE1, ZFYVE9, ZHX2, ZHX3, ZKSCAN1, ZMIZ1, ZMYM3, ZMYND8, ZNF106, ZNF142, ZNF146, ZNF219, ZNF280C, ZNF282, ZNF318, ZNF385A, ZNF395, ZNF407, ZNF467, ZNF469, ZNF474, ZNF488, ZNF532, ZNF574, ZNF592, ZNF609, ZNF618, ZNF628, ZNF668, ZNF740, ZNF777, ZNFX1, ZNHIT6, ZNRF3, ZW10, ZYG11B, ZZEF1

Column: mmc6.xlsx-9_GeneLists-Ligand-bound_RARγ_Promotes_Transcription_6h_data_only
Genes (88): ABCC10, ABHD2, AGFG2, ALDH1A3, ALOX5AP, ANXA11, ARID3B, ARL14EPL, BAMBI, BCL2L11, CASP9, CBLB, CEL, CHST11, CLOCK, CNR1, CTNND1, CYSRT1, DAB2IP, DLG1, EHF, EPS8, EXPH5, FAM43A, FHAD1, FOSB, FOXK1, GRB7, GSDME, HES2, HOXB3, HRK, INAVA, INPP1, IRF1, ISLR2, ITGA4, KANSL3, KPNA7, LCN2, LGALS8, LOXL4, MB21D2, METTL21A, MYADM, NEDD4L, NINL, NR6A1, NT5C2, NTRK2, OAF, OSBPL7, OTUD7B, P2RY6, PARP4, PFKFB3, PHACTR2, PNKD, PPARG, PTPRJ, RABGAP1L, RARB, SCNN1A, SERPINB13, SIPA1L2, SIX1, SKAP2, SKIL, SLC22A5, SLC25A28, SLC48A1, SLC6A2, SMAD3, SMAD6, SPEN, SREBF1, STRA6, SYT12, TG, TLCD4, TMPRSS4, TNFAIP2, TRIM2, TTC6, UGCG, USP31, VPS13D, VWA8

Column: mmc6.xlsx-9_GeneLists-Ligand-bound_RARγ_Promotes_Transcription_both_Timepoints
Genes (24): ABCC10, BAMBI, CASP9, CEL, CNR1, CYSRT1, DLG1, EXPH5, FHAD1, FOSB, HRK, INAVA, IRF1, ITGA4, KANSL3, LOXL4, MYADM, NINL, NTRK2, RABGAP1L, SLC22A5, SMAD6, TRIM2, USP31

Column: mmc6.xlsx-9_GeneLists-Ligand-bound_RARγ_Represses_Transcription_6h_data_only
Genes (55): AJUBA, AMIGO2, CCDC88B, CITED2, COL7A1, CRIP2, EDN2, EFS, F2RL1, F3, FOS, FZD1, GPR39, ID3, IGSF9, IL6R, JAG1, JUN, JUNB, KCNK1, KCTD11, KLF10, KRT17, LETM2, LRIG3, MICAL2, MISP, MUC1, NDRG1, NRARP, NUAK1, PHLDA2, PLEC, PLEK2, PLEKHG2, PLEKHG5, PPP1R1C, PPP1R9B, PTHLH, RARA, SAMD4A, SERPINB5, SERPINE1, SERTAD3, SFN, SH3PXD2A, SLC30A1, SLC38A2, SP4, STK17B, SYT8, TNS4, ZC3H12A, ZDHHC11B, ZFP36

Column: mmc6.xlsx-9_GeneLists-Ligand-bound_RARγ_Represses_Transcription_both_Timepoints
Genes (12): CITED2, EFS, ID3, KCNK1, LRIG3, MUC1, NRARP, PLEKHG5, SERPINB5, SLC30A1, SLC38A2, ZFP36

Column: mmc6.xlsx-9_GeneLists-RARγ_Promotes_Transcription_in_Absence_of_Added_Ligand
Genes (212): ABCB8, ABTB2, ACAA1, ACADVL, ACTG1, AFAP1L2, AGBL5, AIFM2, ALDH3B1, ANKRD65, ANKRD9, ANXA2, AP5S1, ARAP3, ARFRP1, ARHGEF17, ARHGEF19, ARPC1B, ARRDC1, ATP1B1, AXL, BAIAP2L1, BCKDHB, BCL2L1, BEST2, BMF, BNIP2, BRSK2, BUD13, CACFD1, CAMKK1, CAPN2, CARD19, CARHSP1, CAST, CASTOR1, CAV1, CBFA2T3, CBX4, CDC7, CDH23, CDK14, CDK2AP2, CEP152, CHMP1B, CLCN6, CNN2, COQ4, COQ7, COQ8B, CORO2A, COX15, CPPED1, CTDSPL2, DCTN4, DLD, DOK7, DPF3, DPM2, DYNC2I2, ELAPOR1, ELF2, FAM53C, FANCC, FBXL13, FBXL15, FBXW11, FBXW2, FMC1-LUC7L2, FSTL3, FURIN, GABPB1, GCLM, GLIS2, GLYCTK, GNAL, GNB2, GPR137, GSTZ1, HMG20A, HOOK2, HSDL2, IBA57, INCA1, INO80, ISG15, ITPRIP, KANK2, KCTD1, KCTD20, KLHL12, KLLN, KRT18, KRT8, LAMA5, LAPTM5, LARP7, LLGL2, LMO4, LRP10, MAN2C1, MAZ, MBP, MEGF6, MGRN1, MLC1, MOSPD3, NAA16, NEDD4, NEK8, NOXO1, NPTN, NRL, NTMT1, NTNG2, NUBP1, NXPE3, PAQR4, PARP10, PDCL, PDLIM1, PEAK1, PHF12, PICK1, PLB1, PMEPA1, PMF1, PPP2R2D, PROC, PTGES2, PTPN3, PTRH1, RAB26, RAB34, RALGDS, RBBP8NL, RBFA, RBM23, RCBTB2, RDX, RHOBTB3, RHOD, RIPOR3, RMC1, RORB, RTEL1, SCAMP2, SDR39U1, SECISBP2, SH3YL1, SHC3, SHLD2, SHTN1, SKIDA1, SLC16A3, SLC16A5, SLC25A23, SLC25A24, SLC25A35, SLC2A4RG, SLC2A6, SMG9, SMURF1, SOX13, SPAG7, SPECC1, SPPL2A, SQSTM1, SSH3, ST6GALNAC2, STK40, SUCLA2, SUSD1, SYS1, TAF6, TESK2, TIPIN, TM2D3, TMEM102, TMEM168, TMEM250, TMEM62, TNIP1, TRIM16, TRIM41, TRIM56, TRIOBP, TRIP6, TSC22D4, TSTD2, TTC23, TTC31, TUFT1, TXNL4A, UACA, UBAC1, UPK2, USP38, USP8, VAV2, VGLL4, VIPR1, VSIG10L, WBP4, WNT10A, ZKSCAN5, ZNF367, ZNF397, ZNF544, ZNF827, ZSCAN25, ZSWIM6
